Paper: PMC10996709
Source: Rummagene, which extracts columns of genes from supplementary tables. Genes are given as human symbols even where the study used another organism, and not in the table's order.

Column: media-1.pdf-6-TRIM28
Genes (14): PBRM1 BRPF1 ASXL2 BRPF3 BAZ2A SMARCA4 SMARCA2 TAF1 BPTF TRIM33 BAZ1B BAZ1A ASXL1 KMT2A
